Paper: PMC9712096
Source: Rummagene, which extracts columns of genes from supplementary tables. Genes are given as human symbols even where the study used another organism, and not in the table's order.

Column: 41375_2022_1716_MOESM2_ESM.xlsx-STRING_intrinsic_apoptosis-List_of_109_genes_used_to_perform_STRING_analysis
Caption: We first interrogated existing Chromatin immunoprecipitation (ChIP) data for ZEB2, LSD**1**  Supplementary Table S1
Genes (109): BCL2L11, MUC1, DAPK2, ERP29, CXCL12, SGMS1, RAD9A, CAV1, FIS1, DDIAS, SIRT1, CDKN2D, PARK7, PARP1, HSPB1, MCL1, BCLAF1, TPT1, NDUFA13, FIGNL1, RPS3, UBB, FBXW7, SNAI1, BCL2L2, HYOU1, KDM1A, BCL2L10, DDX3X, PINK1, TMEM161A, BCAP31, NACC2, DDIT3, CLU, PYCARD, CYLD, GPX1, FBH1, BCL2L12, YBX3, TRAP1, PTPN1, BAX, CREB3, HSPA1A, IVNS1ABP, PPIF, RACK1, SOD2, TMBIM6, CD74, VDAC2, NCK2, P4HB, RRN3, RPL26, BCL2L1, NFE2L2, GSDME, MSX1, RPL11, PTTG1IP, CCAR2, BID, RPS7, PDIA2, ZNF385A, CD44, IL19, PIAS4, PMAIP1, PLAUR, HERPUD1, TXNDC12, RRM2B, SNAI2, NDUFS3, CREB3L1, TRIM32, SFRP2, BAG5, MAPK8IP1, OPA1, SKIL, BCL2L2-PABPN1, SRC, PLEKHF1, MAGEA3, ARHGEF2, MDM2, PGAP2, EIF2AK3, SFPQ, URI1, BCL2, ENO1, PTPN2, NCK1, UBQLN1, PRKRA, PLAGL2, BMF, LCK, NKX3-1, HIF1A, XBP1, MMP9, BOK
